Paper: PMC6361513
Gene lists read by software from the paper's tables and supplementary files (Rummagene). Names were converted to human gene symbols, whatever the organism studied; row order is not kept.

Column: DNND-5-19.nxml--Subject_ID
Caption: (SD: 8.7) years. Demographics and baseline clinical characteristics of the subjects are presented in **Table 2**  Demographics and baseline characteristics of the subjects in the main studyS1S2S3S5S6S8S9S11S14S15S16S17S18S19S20S21S22S26S27S28MeanSD
Genes (12): PSMD1, RPS15, RPS16, RPS17, RPS18, RPS19, RPS20, RPS21, RPS26, RPS27, RPS28, RPS5
